Paper: PMC9536837 (part 2 of 6)
Source: Rummagene, which extracts columns of genes from supplementary tables. Genes are given as human symbols even where the study used another organism, and not in the table's order.

Column: elife-74263-supp7.xlsx-Accessibility_Loss-Gene_Name
Genes (1998): EIF4E, ATP6V0D2, PKD2L1, ANK1, STK17B, LRRC53, RAB35, NOTCH4, ALK, GUCA2A, NPPA, FAM170A, CRACR2A, RUNX3, SFXN1, MEX3B, OR5H15, EXTL3, CT83, SLC7A9, DOP1B, RAB10, EGFLAM, DTNB, KIF4B, CBLL2, CNKSR3, GLDC, CNIH3, IL6ST, LRRC1, MEIS3, ZNF564, PDE2A, NOS1AP, MAGEA6, ST3GAL4, DHX35, PTX3, DIPK2A, TOGARAM2, NEURL1B, LRFN5, HTR1B, EFNB1, CSMD2, DPYSL2, COL21A1, COPS8, PJA1, OTUD1, SH2B2, SNX13, MAPRE2, ABLIM3, GUCY2F, CD99L2, PTPN22, TOM1L2, CASZ1, STOX2, PRCP, SH3KBP1, SPIN1, SLC41A2, NUAK1, DDX60L, SLCO2A1, PHEX, ARMC3, PTK2B, LMAN1, SMYD3, FDX1, HOXC6, RABGAP1L, GRIK4, MDH1, TNFSF18, COX7A2L, GTF3A, RGL4, FMN1, NRP1, ZNF831, CNTN6, ATAD2B, CDH2, RTN4, EPB41L4B, TNP1, SIM2, SETMAR, JCAD, SMG9, DPF3, CASP7, DUSP26, CITED1, DOCK1, CSF1R, NAF1, SLC5A1, HACD2, HSPB1, TOP1, EML1, PRPF39, LRRC52, MAGEC2, ARHGEF9, ALDH1B1, SYAP1, DAP, CLCA4, ZNF608, SCARB1, ATPSCKMT, POFUT3, AFDN, PRR5L, PBX1, GNAL, RAPH1, SIRT5, GMCL1, DCTD, WDR64, GFRA3, TARP, DLGAP1, MCHR2, CHI3L1, PCDH7, GALNT13, MPZL1, CFAP91, MEAK7, PCDH19, TENM3, PURG, MYBPC1, SMYD2, NTN1, STK31, EPC2, ST8SIA5, TWF1, EYA2, GIT2, ITGB5, CCPG1, AIF1, GRXCR2, CARTPT, MACROD2, SYF2, PON1, KCNN3, DENND1A, C4BPA, CNOT6L, PTPRA, CHD9, HAAO, ALPK2, TBC1D5, CDH8, COX18, MAP3K7, TNS4, TSEN15, PAX2, MYO1D, PNLIPRP2, HNF1B, FAM9C, KCNE4, ADRA2C, ZFAND3, CLEC3B, C3orf52, LDB2, HMGB3, ATP6V1G3, DNAJB2, KLF4, TTC23, CDC42BPB, KRTAP5-7, BCL11B, DCLK3, DUSP22, SGSM1, GOLGA6A, NAP1L1, WDR11, ARHGEF26, MBNL1, CYYR1, PRDM5, DDX59, DMRTB1, LBR, BMPER, MRPL3, PPARGC1B, RAB5IF, NDST1, BCL2L14, C3orf22, TSPAN15, FAM169A, ITGA5, BCAR1, CARMIL1, ZCCHC9, RPS6KA2, SMCO4, TBATA, TRPC5, RUFY4, KLF6, CPEB3, CD83, RRBP1, CACNA1A, TRIO, MDGA1, TMEM150C, NOS1, PRKCB, KCNMA1, TNFRSF18, CRTAM, MAP2, FRMD6, PARP11, GSG1L, OVOL2, HPS1, R3HCC1L, RIPPLY2, AKAP12, MMP13, H3C12, NMNAT2, ARF1, XIRP1, SLC39A10, CPXM1, WWP1, WLS, LVRN, ISM1, PPM1H, DLX4, ANKRD50, PRTG, WNT2, TXNDC16, KRABD3, TBC1D22A, CACHD1, KLHL35, GCNT4, JAG2, C16orf82, FANCB, CECR2, PARD3B, LRTM1, FGF18, HTR1E, CUL4A, FYN, CHRM2, CHRDL2, RAPGEF1, SNX9, DACT1, DLC1, LRP12, ABCD3, PHYHIP, USP43, RARB, ERN1, ART1, CLMP, SERPINB5, SLC30A8, GRPEL2, BEGAIN, SP4, STT3B, CTNND2, APBA2, C4orf50, CXorf51B, C14orf132, SERINC3, EEF2KMT, RENBP, TMPRSS11E, PLAC8L1, PARP1, PFKL, ARFGEF2, DOCK2, PHC1, RPS6KA5, KAZALD1, RPL38, TINAG, LARS2, PTPRB, USH2A, CPA1, KRT71, BPIFB1, CYP51A1, COL28A1, TEAD1, FIBCD1, RBP1, PLAAT3, RBMX2, TRAPPC9, GARNL3, KLF13, GLRX3, CWC27, TEX2, UBL4B, BICRA, PEPD, GEM, KCNJ3, UPB1, IDS, CPNE8, KCNC1, MAPKAP1, CADPS2, CCL4L2, LGALS3, SPAM1, SLC2A10, KLHL32, ICE1, TPO, ABCC1, CCDC88C, CYP11A1, ABLIM2, UTF1, TMTC4, GHR, SFMBT2, BCHE, CPN1, LHFPL2, EVX1, CREB5, SNX16, PPIF, RGSL1, CAMK2B, IRX5, ENPP6, ABHD4, CHCHD6, TWIST1, HSPH1, KCNN1, PELI2, NEBL, RXFP2, SGCD, ETV4, IL1RAPL2, TBX6, MARCHF4, RAB33A, TLE1, WFDC3, CDK17, DGKQ, TSSK1B, MXI1, DAOA, THBS1, LAMA1, UQCRHL, ACTL8, SIX2, SDK1, MAP4K4, PARP8, NID2, PTPRR, RHOBTB1, TJP1, SMIM10, TMEM87B, ADAMTS17, TEX13C, TMEM247, ARHGAP32, CHGB, ENTHD1, COL11A1, POP4, KY, MLYCD, RGS7BP, CPE, FGGY, SLC9A9, MTMR11, NHLRC1, PCMTD2, PC, FZD1, TYW5, ST6GAL1, CFDP1, NR6A1, EDIL3, C11orf58, XKR4, TMEM163, ADD2, LRGUK, MOB4, RSPO3, TTLL9, CIROP, ASAP2, LRP1B, ZNF385C, CEBPZOS, NEO1, ZC3H8, IL6, ABR, MAP3K20, QRFPR, DNPEP, KCNJ6, B3GLCT, ANKRD60, SLC16A7, SNTG1, CADM1, HOXC4, SLC6A18, SPRED2, ZMAT1, S1PR3, APOA1, FTHL17, PREP, ALCAM, YEATS2, RBM24, ADO, TNFRSF9, SIPA1L2, FGF1, TANK, DTYMK, KCNJ5, TFAP2C, COL19A1, ZDHHC17, CHST12, RAPGEF5, SCHIP1, VCX2, EXOC4, BCKDHB, RBBP8, DAB1, ABTB1, CHRDL1, GALNT10, ZNF536, TMPRSS7, N4BP1, LINC02210-CRHR1, SGK1, CYP7A1, MSANTD4, NKAIN1, TRIM29, CD2AP, PCGF5, DPEP1, DCLK2, TSC22D3, ENTREP1, SYPL1, DRC7, SLC6A5, BDKRB2, ABI3BP, OTUD7A, MCFD2, AXDND1, SLC15A1, PSMB5, CAPG, SPATA6, RAP2A, PIK3C2B, SH3PXD2A, HOXB7, TMPRSS5, RCSD1, WAS, CPM, BET1, NRDE2, HRG, PHF19, PNPT1, LINGO2, RGS3, EFHD1, SACK1B, CTTN, IQUB, ADAR, FOXA1, PGCKA1, OIT3, FZD6, MID1, MEGF9, CDCP1, P2RY14, PODN, EPS8L3, GIMAP6, C8B, BMAL2, HECW2, S100Z, OR10D3, BPIFB2, GTF2I, CLDN24, EPHX2, KAT6B, APLNR, SCG2, LINGO1, CPA2, CYP26A1, HOXD9, LANCL1, ATP5PO, RYR3, EDDM3B, KCNK5, TMEM177, PGF, PCARE, HOXB13, TM2D3, IKZF1, PALD1, TCF4, CCDC83, CCDC196, KCNJ8, PIGN, NPEPL1, CCDC34, EYA4, ISYNA1, KIF26B, MTRES1, DKK3, TYRP1, SPATA31D1, CHST13, RNF24, EFNA5, ZC3H12D, APP, MAP6, CDH1, SYT10, FMOD, TCERG1L, TMEM47, DMD, DNAJC5B, LRATD1, DNAJB6, ATXN10, SOCS1, ENHO, LOXL1, TSPAN5, LPIN1, ST8SIA1, COLEC12, PACRGL, TRIM2, RAP1GAP2, GTF2IRD1, FBLN1, LY6H, DACT2, ACTRT2, ABLIM1, GSX1, TRABD2A, HMCN2, PXDNL, RAB38, KIT, C5orf58, ZWINT, ABCB5, WNT5A, CES5A, VWA2, PPP2R2B, AP1G2, TXLNB, NOL4L, CLDN23, FAM20B, CCDC185, ADAM7, GFRA4, NMU, PDIA5, MEF2D, TAF9B, SS18, MAGEF1, BUB3, ANKRD46, NCKAP5, SATB1, ANKRD7, KCNJ2, KITLG, MALSU1, PACRG, PGM1, ACER2, GPIHBP1, UNC5D, SLC24A2, ZNF611, ANO10, HLF, DDX60, CHST2, IRX1, GAS7, DAGLA, FOXO3, KCNA5, CFC1, APLN, GLIS1, TGIF1, PTPRG, BCAR3, ATP6AP2, CAMSAP1, RFLNA, SLC25A24, CAVIN2, INHBE, ACTR3B, WNT8A, ERCC4, EOGT, PHIP, EYS, CDH19, MAP1LC3B2, PRICKLE1, SLC15A5, IYD, HIF1AN, GMPR, CYB5D2, COL24A1, LIFR, TRAPPC2, IFT57, GABRB3, ASNS, TRPV3, TANC2, CYB561D2, FGD4, CNOT2, METAP2, ADAMTS9, SOX9, NELL1, ABTB3, SLC60A1, SPACA3, ACKR3, HMX1, MLXIP, TACR3, TNFSF15, ICOS, ARHGEF28, ZNF860, RIPPLY1, CPA4, MERTK, KLF12, MOAP1, ATRX, PUS10, DCP2, SNAI1, SIAH3, TMEM235, NEDD4L, XAF1, CCN4, PDCD6IP, GPR119, RIBC2, CEACAM8, OSBPL9, TRMU, CAPN13, TMPRSS4, MOBP, LETM1, ZNF592, RAB11FIP4, NOVA1, H1-0, MYRIP, CCDC150, CNTNAP2, CLXN, TSSC4, SOWAHD, MVK, CACNG2, HPS3, MYO18B, PTGES, INSYN2B, TUSC1, CNBD1, C6, NF2, CHRNB3, NFATC2, PLEKHO1, MANF, ECE1, SLC30A1, RNF152, MYOF, SCARA5, B3GAT2, ACTBL2, TAF7L, RHBDF1, PRELP, HGFAC, CFAP418, IGFBP7, PLD5, SLF2, CSMD3, SYN3, GRSF1, LIPC, GPD2, COL17A1, TRERF1, DPP10, SLC13A1, PDE10A, SUSD1, DPYSL3, VPS8, CNEP1R1, CAPN3, INPP4A, DBX1, KIAA1210, HOXB3, GCNT2, TAF1B, CRACDL, KCNA6, CLIC5, CACNG1, PDK1, DCHS2, RBP3, SLC35F6, BHLHA9, CHIC1, SLC2A1, TMEM38B, HOXB9, SERPINE2, PMCH, CHST1, WSB2, CCDC182, EIF4H, CCDC33, CPHXL, MSRA, ST3GAL1, TFAM, KCNS3, CDC50B, ETS1, SYT1, HDLBP, CTNND1, GDNF, RBFOX1, RTP4, DCN, VLDLR, PRKCE, TNIP3, MYOM3, RNF144A, UBE2E1, MCTP2, TMEM132B, SPATA13, KRT8, HACE1, TP53AIP1, TTC39B, CTSO, RFTN1, ABTB2, GYG2, CCDC81, UQCC2, SMUG1, TSHZ1, ARC, NDRG1, KCNK16, CERCAM, REG3G, MCCC1, TOX2, JAG1, EDAR, KLK14, NGRN, FMNL2, CD2, HDAC9, CDC7, SERP2, ZNF704, IGSF11, TLE3, BAIAP2L1, SLC24A5, MYLK, GCK, VGLL1, DUSP5, AXIN1, TRIB2, HEXB, NEDD9, SLC41A3, TAB2, CACNA1D, ZC3H12C, ABCB4, HS6ST1, VCX3B, LMNA, DUSP6, MAOA, KCNA1, CELSR1, PASD1, SLC8A1, PPP1R17, HHAT, REG3A, MGMT, FZD10, FKBP6, DAPK1, STARD4, MPHOSPH6, TMEM117, SHOX2, LGI1, ALDOB, LTA4H, TBX3, CDIPT, DDX10, CCL26, THSD4, S100A10, TLR10, MRPL33, LIMK2, PLAC8, PRDM15, POU4F3, RNF217, NRP2, PTPN3, CTTNBP2NL, SPIN2B, CEP112, MCC, RASGRF1, TBC1D2, SLCO4C1, UBE3A, PLEKHA2, PIK3R1, MYT1, SLC14A2, NNMT, NFYB, BLCAP, BAZ2A, PSMC1, CACNA1E, PRKCH, KLHDC4, CTBP2, JAKMIP2, FAM181B, SPRY2, EPHA3, HSPA8, CNKSR2, RPH3A, SPMIP10, P3H2, WNT2B, ACTL6A, WARS1, ANG, SPATA32, APPL2, ADPGK, MAP2K6, TNNT3, CACNA2D2, MINK1, SH3YL1, HOXB8, PPP1R37, SMIM35, KIF6, NRBF2, TDRD15, FBXO33, C17orf67, INVS, PTPRD, FGF16, ZNF385D, CCIN, LGSN, MAPK4, RINT1, RAD51B, PPP1R3C, NKAIN2, C7, THY1, MYF6, PTPRS, GZMB, ECRG4, CUBN, FGFBP1, MPP7, TMEM132D, OGFRL1, CNTLN, CKM, TGM2, TNFRSF21, LRFN2, IL23R, SORL1, ADGRL2, SEPTIN9, PHF14, CALN1, GAP43, SFXN5, KDM3A, USP13, NPSR1, KLC2, SRSF11, ZC3HAV1, WNT5B, RNF146, ARL4A, FARSB, TNNI1, GCOM1, TAX1BP1, NTM, CCDC148, SACM1L, DUSP4, SMARCA1, ZNF462, SCML4, TSHZ3, ENTPD4, TNIK, HSPA9, PABPC1, SDK2, HOXB6, KLF3, GRK6, A2M, GCSAM, NAA35, SH3PXD2B, CYRIA, C1GALT1, LRP8, LMX1A, APOL4, BTNL3, KRT72, ITIH6, KIAA1671, AP1AR, CD101, BCKDK, UBE2V2, TIGD2, QDPR, ERGIC1, ATP2B4, SPPL3, GPC5, NTPCR, ASB18, MICU2, CYB5R3, MYEOV, SLC32A1, LRRC18, HOXC8, SH2D1A, SEC14L1, WSCD1, USP9X, OR8B12, DNASE1L3, LPP, GRIP1, TIMCC, TLR4, VEGFD, IFFO2, GRIN2A, NFIL3, FGF4, SORBS1, ATF7IP2, GDPD5, PLP1, ME3, TBL1X, PKP1, LHX9, DYNLL2, FEM1C, PCSK2, GPC4, TRABD2B, FASLG, FAM171A1, CCKBR, FAT2, TCF7L2, SLC43A1, ACTC1, ZC4H2, COX4I2, PDE1A, FCGR2A, HSD17B3, GATB, HCN1, GLRA2, NCOR2, MAPT, ZNF664, WSCD2, PTPRO, XIAP, PIPOX, CD6, SMIM20, TRPC7, MACROH2A2, SFR1, ZFP57, RIOK1, HFM1, SAXO1, NDST4, PDE4D, UBE2U, SLC16A2, PRPF40A, TERF1, ABRAXAS2, LRMDA, DES, SUCLG2, KCNH2, TPRA1, KDR, DDX47, NRG1, SDR16C5, NSUN3, USP46, PDE11A, IMPA2, ATXN7L1, MIXL1, NSDHL, USP38, TG, CA12, FAT3, FLVCR2, ACSBG1, PALM2AKAP2, GC, STAG2, TMEM9, COL22A1, KAT14, HDAC8, TATDN1, FGFR1, CACNA1I, CSF2, AIPL1, ST6GALNAC3, SLC5A11, NEURL1, RAG2, NAGK, FABP5, GRK7, LHFPL6, LRRC8D, ARHGAP18, AGTPBP1, CLSTN2, MBNL2, ETV6, STC1, COX7B2, WDR27, CD9, ANO3, BAZ1B, RAPGEF4, HOXA9, TIAM2, KDM4C, ZNF362, ZNF774, DNAJC1, TP53BP2, SLC60A2, GFRAL, TENM2, DYSF, MBD2, FRMD7, RFXAP, PAK3, CDKN2A, SLIT2, LRP6, TNFRSF19, FAM124B, SALL3, GSTM3, GTF2H5, OLFML3, LYPD6B, SLC1A5, ISG20, RPS6KA3, POLR1A, GPR137B, SLCO3A1, RIC3, MLLT3, SHROOM4, MSN, ELMOD1, SLC22A23, TENT5D, MTPN, RCAN2, METTL21C, FAM241A, CAB39L, ABCC6, TFAP2B, PRAG1, CRLF2, NAT2, VAV3, PLEKHA5, SYNDIG1, GREB1L, STARD8, SH2D1B, PPP6R3, SHISA6, BMP2, SHB, SLC45A3, CSNK2A3, NIPAL2, ZFR, CPXCR1, KCNIP4, FRMD4A, SOX14, TMEM186, KRT19, HRH1, RASL11B, ASXL2, SLAMF8, UGP2, FAM9B, SOD3, IQSEC1, SPTBN1, RBFOX3, BMAL1, TCF3, PPIB, GRIK5, ASIC2, PAMR1, HGF, RUNX1T1, FAM193B, TOR1AIP2, ABCG2, MUC15, SEMA5B, ARHGAP25, TBC1D26, BEX3, CADM2, NELFCD, SMARCA2, EFCAB11, CCDC180, PODXL, FLNB, AMPD1, MINAR1, ITPKA, ASXL1, PRIMA1, PRR23E, MEOX1, NOG, PRPH2, ZBTB16, SMNDC1, FTMT, CLEC4F, R3HDM4, ITPK1, ADRA1B, EBF2, UQCR10, LY6G5C, LBH, PCDH10, ACVR2A, GLI2, CADPS, CPA6, PREX1, BIRC3, PDE9A, AIG1, KIAA1217, GBA3, EFCAB10, DRD2, WDPCP, KLF9, ARMH1, CD96, TMTC2, SOX3, TMEM178A, ROR2, PXN, RAB3B, FOXB1, IL4R, PDZRN4, PXYLP1, LMO2, BIN1, ABRACL, LAMA3, LEF1, KCNU1, SDC1, FGF19, CDX4, SHISA9, PRF1, SPECC1, RASL10B, GNAZ, IL1B, PLAC1, DCAF4, SLC22A16, LRRC14B, FBXW4, CHMP6, SORBS2, ECHDC3, NTS, CTXN3, MRO, C14orf180, TGFA, MAP3K8, PRNP, EPHA4, GREB1, CHD7, TEX14, MESP1, KIAA0825, FSCB, C1orf94, SMC6, ANK2, TNR, INSC, ZNF316, MREG, AXIN2, TENT5A, CFAP61, CHAT, GYG1, PPP1R2C, MME, SPSB4, CP, RAI14, IGSF21, CCL18, FRMPD4, SCUBE1, NARS2, MCCC2, ANXA4, PRKCZ, OR8G5, PTH1R, TEX51, ATXN1L, RIT2, PHLDA1, LY96, EYA1, NHSL2, TAPT1, CUEDC1, SNRPN, C10orf90, LANCL3, SIPA1L3, LRP5, SLC25A13, GRIK3, PBX3, FGF3, CLINT1, ABCG1, TJP2, RASGEF1B, EGLN3, KANK4, HSPG2, SCN5A, TACC2, PLEKHG3, CXCR4, SEMA3E, TLE4, RHOU, SPARC, STK39, FBLN7, SGMS1, SPANXN1, IFNA21, COL13A1, DYRK1A, SIPA1L1, PPIE, CDK6, SH3GLB1, NKX2-8, SORCS1, MCF2L2, TPBG, IFITM3, RBM20, IGSF3, NUP35, QTMAN, ITGAV, PHF24, MYOCD, INTS10, GAB4, GREM2, RPS6, SND1, LDAH, CCSER2, FGF14, CBY2, SCN10A, POMT2, FOXP1, GINS3, CASK, RPA4, CMTM7, SNX19, ECEL1, MYH3, ARHGAP42, TM9SF4, HTR7, GRIA1, TRIM32, SH3GL2, PSMB1, CYP3A43, RALGAPA2, PWWP2A, SHOX, SEMA6D, SOX6, DMRT2, LRATD2, LOXL4, MTF2, CCR7, UBTF, PHF7, NHS, ATOH8, SLC25A26, POM121L12, MYO18A, PDZD2, PNMA6E, APCDD1L, CDH11, HSD3B2, OAS1, LZTS1, KCNMB2, DHCR24, PDZRN3, MESP2, BHLHE40, NEU3, CCR3, TTN, PTCH1, SERPINA1, CERS4, WNT3A, EPHB1, ATP4B, ASTN1, CYP7B1, DSG4, RPL21, ADGRL4, C7orf33, ARHGAP28, RGS21, ZBTB10, KAZN, SMKR1, MGST2, ISL2, SH2B3, ATG16L2, PCP4, SPACA9, OSBPL1A, RPS14, CSTF2T, FHIT, PTPRM, SAMD3, GALNT7, RGS12, CAPN8, CD82, HNRNPD, DNAJC25-GNG10, VDAC2, FGFR2, EEA1, KCTD12, EGR3, TRIM56, CDKL3, SLC25A37, RELT, SLC1A7, TEX29, SLC36A4, SLC36A1, TAS1R2, MSI2, PPP1R14C, FOXC1, KANK1, FAM76B, VGLL4, EPHB3, ULK4, NMBR, TNRC18, PLB1, GNAQ, C1QL2, BANK1, NOX3, STARD13, ATP5MC3, MACF1, SPOCK2, TNFAIP8, MAN2A1, CCDC141, CA10, PPARGC1A, AFF1, FBXO15, SLITRK6, GINS1, CLDN2, TGM3, DNAJC10, LDLRAD4, BRINP1, CENPO, DNAJC21, ELMO1, CLK3, NOL4, CBLN1, VPS37A, TSKU, PCSK1, C6orf118, RERE, ITPR1, SAMD4A, RGS10, FGF17, NRXN1, ELN, TMEM154, BPIFB3, HPGD, PCDH9, ALDH1L1, GATA4, HOXD3, HOXA2, CABLES1, NEURL3, HPSE, PRSS1, CHD1, ARG1, SLC24A4, CYBRD1, HOXA4, NBAS, ANXA13, RHEBL1, CORO1A, RPGRIP1, PBOV1, FOXB2, TCP11, RASEF, NUDT6, CHODL, NAXD, DLG2, RIMS1, SUSD4, PDGFC, PKD1L1, OLFM2, DOCK11, IL1R1, MN1, FRMD3, SPARCL1, TENM1, CTDSPL, RTL6, CALCA, TRMT9B, CHAC2, TSNARE1, SKA1, UBIAD1, NEUROG3, MYLK3, NXPE2, KHDRBS3, ZNF518B, TESPA1, IGDCC3, HSP90AA1, KBTBD12, RBM19, IER3IP1, ASS1, CTH, SYTL5, GPNMB, HAND1, TSPYL5, DHX15, RGS17, PBDC1, PIP4K2A, ARHGAP40, NTRK2, CELF2, MICAL2, MTMR1, LMBRD1, FAM120AOS, CXCL1, IL13RA1, SFMBT1, HSPB8, FBXW12, KIAA1549L, RRP15, SURF4, UGT8, IPPK, C11orf87, SMAD3, NPY, CLEC16A, COLGALT2, ZNF521, TFG, ELK3, MSX1, CFAP410, TRAM2, FAM135B, PMEPA1, AFF2, CPLX2, AGAP3, TIMP3, CYP27C1, MAGEA10, LRRC4, GLIPR1, TSHB, AHSA1, TRHR, RTN1, AP1S2, IGF2BP3, HMHB1, ANKRD23, SACK1D, FAM222A, BPNT2, MYH13, ZNF618, TGFBI, CHRNB4, CHSY1, PTN, GTF2A1, DTNBP1, SRSF6, TNFSF11, TIAM1, PLA1A, ADAMTS15, EEF1AKMT1, KRT77, ADCY9, CCDC112, EXPH5, CDH4, SLC7A3, HSD17B7, FSHR, PDCD1LG2, PACSIN1, PHACTR1, MAPK13, CAP2, PDLIM1, NR2F2, HHIPL2, MARCHF5, KLHL14, CLEC2L, KCNG1, MMP21, ARID5B, GTF3C1, GLUD2, DICER1, RSKR, CSK, RIN2, NAV1, SLC25A18, CAPZA2, FOLH1, NBEA, FGF8, INPP4B, TGFBR3, MFGE8, PLAAT5, TAF2, FCN1, NUAK2, CCNB2, SERPINA10, SLC39A11, VIT, WWOX, ZCCHC24, ALX4, EPHA7, TMEM106C, UNC5C, HABP2, ABHD12, SMPD3, CA8, IPCEF1, CPXM2, ANOS1, KIAA0232, SPEG, PALLD, SGPP2, KIRREL1, KRIT1, OLFM1, FBN1, CNOT11, CDH13, SLC25A51, ZNF627, ZIC4, SPTAN1, GALP, JARID2, CDH20, NRXN3, DCAF12L2, DNAH9, GLP1R, SEPTIN11, HAPLN1, DDX18, ATF7, PKHD1, STH, RASSF5, SP110, GARIN1B, P2RX1, CHD6, GPR6, SLC35H1, ZNF280C, H1-10, SMAD1, STX8, KLHL2, RAP2B, FAM133A, GFOD1, PLCL1, HES1, ADCY1, PAPSS1, TRIB1, TWSG1, MCEE, MAF, BNIP5, KLHL29, HES7, GPR26, C7orf57, PXDC1, IQGAP2, EVPL, ZFHX3, DEUP1, ADCY2, LRRC55, FAM181A, CHRM4, CAMTA1, CIMIP6, CHMP4B, PSTPIP1, ACAN, VSTM2L, OPCML, CTSH, NEU4, TNFRSF11B, INSIG2, GPR135, MTMR2, DET1, DOC2B, LRRTM1, TRMT11, CDCA2, EPHA6, RBFOX2, CD34, ST8SIA3, SERTAD2, THAP12, PRUNE2, PWWP2B, VGLL3, DNAH14, CCNG1, MEIKIN, MAFB, AKAIN1, AFAP1L2, PRR9, ATPAF1, SLC8A3, UNC5A, ARHGAP24, ZNF423, LONRF2, HSPA12A, PLXNA2, TMEM233, SRPK1, CSMD1, GBX2, ZIC3, SLC10A2, NR5A2, MYL2, UQCRFS1, TNNT2, PARS2, GDAP1L1, C3orf49, GALNT14, SPATS2L, ACAA2, NPVF, EML4, ARID3B, LIMCH1, RFPL4B, ST6GAL2, SULF2, SLC24A3, GSG1, SPATA18, ALPL, GRIP2, GMDS, SLC9A8, XYLT2, PCDH15, ACSL5, ZNF367, ADAMTS14, HRH2, WWTR1, ACTRT1, DNAAF6, REPS1, MFHAS1, ALG10B, DNAH1, SEMA3G, GSE1, MYOM2, LFNG, BLOC1S3, SLC47A1, SERPINA5, MSGN1, NRSN1, MTSS1, KCNIP1, C18orf54, MYL10, CWC15, RASGRF2, DUSP14, PKNOX2, ABCC3, NR1D2, GJA1, PRSS3, FLT1, ADAM18, SCD5, SPATA7, CCND2, TM4SF4, TAC4, CEP85L, GP2, NECTIN1, MECOM

Column: elife-74263-supp7.xlsx-Accessibility_Loss_padj_0_05-Nearest_Ensembl
Genes (1385): EPC2, TWIST1, SH3PXD2A, TPRA1, DDX47, C17orf67, TMEM150C, TGFBI, CD6, MN1, PSMB5, CNBD1, RASEF, ARHGAP42, CPA2, EEF1AKMT1, NR1D2, ZFR, SCG2, GRIP2, TMPRSS11E, CCN4, NXPE2, KLHL29, CSMD2, SLCO3A1, ZNF831, HMX1, NAF1, PPP1R3C, KAZALD1, OAS1, GCK, SORBS2, KIF26B, MARCHF4, GCNT2, APCDD1L, IGFBP7, CFAP61, FOXA1, SFMBT1, KCNG1, ACTC1, TFG, PTPRA, DTYMK, ALDOB, PC, TRIM32, EPHA3, PDE9A, TGFBR3, CHMP4B, ADCY2, EPHA6, DOC2B, GMPR, SPMIP10, HES7, CNOT11, CUL4A, CHODL, EVPL, ECEL1, TAPT1, TNS4, EPHB1, CLDN2, RIPPLY1, GREB1, STAG2, GUCY2F, MFGE8, CAMSAP1, COL24A1, GRXCR2, SIAH3, DNAJB2, SEMA3G, SLC14A2, NDRG1, PAX2, TMEM154, HSD17B7, SNX19, LRFN5, ACAN, C3orf49, MCFD2, PLCL1, ZNF521, KIAA1549L, EFNA5, GAS7, SPPL3, SIX2, GATB, MYL2, GFRA4, LIMK2, PRICKLE1, NRP2, NTPCR, RBP3, RBFOX3, TCP11, MCF2L2, CCND2, PIP4K2A, ENPP6, CCDC88C, ADGRL4, CASP7, HOXB13, PHF14, DNAAF6, NEDD9, ARID5B, RAPH1, ZNF627, SCML4, TMPRSS4, CFDP1, PURG, MTSS1, CXorf51B, VPS8, SMIM10, TIGD2, ZNF611, RBP1, ASNS, STARD8, SPANXN1, CELSR1, DYNLL2, SDK2, NEO1, TMTC4, ZNF608, GLP1R, CAB39L, CHRDL1, HOXB3, FGFBP1, EGLN3, TAX1BP1, EVX1, MFHAS1, XIRP1, ARHGEF26, EBF2, P3H2, GSG1L, CERS4, CPLX2, TRPV3, MME, CPA1, SH2B2, TFAP2C, DBX1, TMEM38B, C7orf57, BNIP5, FGGY, ACSBG1, ABRACL, KHDRBS3, RBM20, DNASE1L3, DCTD, GLI2, EDDM3B, HOXB7, FAM133A, WNT2B, GTF2I, TNIK, RHOU, HPS1, SCUBE1, LMAN1, MINAR1, ZNF462, NELL1, SEMA6D, LRRC18, ZFAND3, ADPGK, DSG4, GDPD5, LBH, DACT2, HTR7, MPP7, ACTL6A, SPRED2, LRRC53, CHGB, SHISA6, PRTG, CFC1, CALN1, ACTL8, FBXO15, C3orf22, SUSD4, ST8SIA1, ASB18, DKK3, ATOH8, ISG20, SKA1, GLIS1, ZNF423, APLN, ATG16L2, LEF1, GDNF, GFRA3, ADAMTS15, SGCD, TRIO, NSUN3, CRTAM, FTMT, MYBPC1, ZNF316, AP1S2, UBE2E1, NRG1, EEA1, IQGAP2, RPS6KA5, CLSTN2, FOXO3, NOTCH4, CRACR2A, RGS12, ALDH1L1, CPHXL, C18orf54, PRUNE2, INPP4B, DHX35, PRKCH, DCLK3, CHIC1, VGLL4, PBOV1, SHISA9, NNMT, AGTPBP1, DUSP22, LGALS3, UQCRFS1, P2RX1, TRPC7, SPATA31D1, H1-10, HOXC4, MLYCD, TAF1B, CHST13, CABLES1, MYH3, GUCA2A, INVS, CYRIA, RPL21, ZFHX3, ADAMTS17, RPA4, LRP6, ADRA1B, CLEC2L, TGFA, HSD17B3, TNFRSF18, NECTIN1, PARP8, KANK4, FRMD4A, SPARCL1, TLE3, HHIPL2, KIAA1210, PRIMA1, ZC3H12D, CLEC16A, ENTHD1, RASL11B, TCF4, LGSN, LOXL4, GREB1L, CEACAM8, KBTBD12, PIGN, AXDND1, GTF3A, REPS1, GYG1, TBL1X, MEIS3, ATP6V1G3, AFF1, NRXN3, NR5A2, MECOM, ITIH6, KAZN, PPP6R3, CHD1, TAF2, PTPRB, AGAP3, IL23R, STOX2, HNRNPD, ABCC1, ARHGEF9, KLHDC4, HOXB8, NUP35, SFR1, HNF1B, KLC2, KCNU1, KCNK5, PCSK1, TSC22D3, BCAR3, HMGB3, WARS1, UBL4B, MTMR1, FAM181B, TRMT11, PNMA6E, SYF2, ARHGAP25, MSN, IL13RA1, UGP2, CACNA1I, AKAIN1, CEP112, SLC36A4, FAT2, GTF2IRD1, GFRAL, ARF1, NOVA1, MYF6, IL4R, RGS17, MALSU1, QDPR, C5orf58, NBAS, TMPRSS5, TSSK1B, INSC, HSPB1, MARCHF5, NTM, ICE1, ADAR, NFIL3, GPR26, CACHD1, HMHB1, CLEC3B, PIK3C2B, SPRY2, TMEM178A, ABTB2, INHBE, MSX1, PUS10, USP9X, PTPRR, ALPL, CSF1R, ZDHHC17, MTPN, STH, DPEP1, ADO, SORBS1, ALDH1B1, CACNA1D, UGT8, SLC7A9, PWWP2B, TENM2, MTF2, MSGN1, PPP1R2C, MAP3K7, PDZD2, CNTLN, HOXC8, NARS2, LPP, SPARC, SPEG, ST6GAL1, PLEKHA2, RAP2A, PLD5, PHEX, ABCB5, CHD6, FBXW4, MCEE, TACR3, KCNJ3, HOXD3, METTL21C, RNF152, ITPK1, PCDH10, HAND1, SLC24A5, CCDC112, PDZRN3, FGF8, CHRM2, PLXNA2, RBM19, ZNF704, PRKCE, IPPK, CHRDL2, SYTL5, CLXN, BDKRB2, R3HDM4, JARID2, SLITRK6, ABHD4, ITGA5, A2M, WSB2, PAMR1, SLCO2A1, CAPN13, MAGEA6, CDH8, KRT8, IRX1, NAXD, CDCA2, IL1RAPL2, GALNT13, TMEM235, HIF1AN, SOWAHD, SPTBN1, DYSF, PHIP, EPS8L3, PAK3, PDE10A, LRMDA, LYPD6B, APLNR, TEAD1, TTC23, MAGEF1, FOLH1, IKZF1, SPATA6, PCDH9, KAT6B, OR10D3, CTNND2, FZD10, ASAP2, MRPL3, ADRA2C, PALM2AKAP2, DNAH9, CBY2, ELK3, SLC2A10, TMPRSS7, RBFOX2, ECHDC3, MBNL1, FAM170A, ADAM18, ABCC6, FTHL17, REG3G, RELT, BLCAP, MREG, CTSO, C11orf87, IGSF3, FGF17, WLS, MAP3K8, MMP13, LRGUK, FRMPD4, GTF2A1, KAT14, ACVR2A, SCARB1, ST6GAL2, TGM3, TMTC2, CPXM1, TRAM2, MGMT, ST3GAL1, SAXO1, IQSEC1, CHD7, RIOK1, SLC25A18, SLC25A13, ZIC4, LVRN, RGL4, PKNOX2, EML1, PLEKHA5, DUSP6, DPYSL3, LMX1A, SALL3, OR8B12, VSTM2L, FASLG, PODXL, IL1B, CDH11, RAP2B, COLGALT2, EYA4, RYR3, ALK, DUSP4, ITGB5, ABCD3, SDR16C5, SMKR1, CHAT, C14orf180, PRKCB, ARHGAP18, CD99L2, SERPINE2, MSRA, SLIT2, STK17B, HES1, SGPP2, TBC1D5, PCDH19, RIT2, PRPF39, POMT2, ARMC3, PTPRM, YEATS2, SH3GLB1, GBA3, CAMK2B, SLC15A5, EFCAB10, RHBDF1, CD96, PRR23E, RUFY4, SNTG1, COX7B2, KRABD3, HRG, TLE4, KLHL32, GRIA1, SERPINA1, CREB5, TMEM163, PARD3B, H3C12, RCSD1, PHF24, TNP1, TGIF1, MYO1D, FAM9B, UBTF, SLC45A3, SMARCA1, FGD4, IMPA2, ARHGAP40, TSPAN5, PWWP2A, EFHD1, CHAC2, NFYB, DCP2, FAM124B, CSMD1, LFNG, CYB5D2, MERTK, DNAJC21, DPF3, GFOD1, LZTS1, PRF1, GCSAM, DCAF4, LRRC8D, TRIM29, DAGLA, CSTF2T, TESPA1, PXYLP1, MESP2, MOAP1, ANKRD60, PRDM5, FGF19, NF2, KRT72, HRH2, EYS, GMDS, ITPR1, MTMR2, UQCC2, ANKRD23, CAMTA1, ATP2B4, AMPD1, CNKSR2, DACT1, PPARGC1B, BAIAP2L1, EPHB3, TEX13C, ENTREP1, SLC24A2, ULK4, CACNA2D2, COX7A2L, CD2, CITED1, LDLRAD4, ARHGAP28, PTX3, CBLN1, JCAD, TRIM56, ARID3B, PRR9, SCN10A, PDE2A, IL1R1, ABCG1, ATXN10, RASSF5, GPR137B, ZCCHC24, ANKRD46, IL6, C6, BCKDHB, TBX3, SNX16, MINK1, TBC1D26, PPP1R14C, MEAK7, TSHZ1, CASZ1, FAT3, RIN2, PCMTD2, PHACTR1, PSTPIP1, XIAP, GRK7, KRT71, CAP2, SIM2, DMRT2, KCNS3, RNF24, ME3, OTUD7A, C6orf118, DNAJB6, TEX29, IFITM3, VDAC2, KIT, HGFAC, BCL11B, POM121L12, PALLD, SEC14L1, KCNK16, CHSY1, ACKR3, MSI2, MEX3B, RPH3A, ALPK2, LDB2, SOX3, SOD3, PKD2L1, ELMO1, TSSC4, LY6H, CYB561D2, CCPG1, MESP1, PLP1, LRP8, LHX9, SH3PXD2B, PTPRO, ST6GALNAC3, PTPRD, GATA4, RASGRF1, FGFR1, TMEM177, SMAD3, NTS, CCDC33, FGF3, CYB5R3, WFDC3, HSPA9, CSMD3, UQCR10, SACM1L, SLC16A2, CP, GALNT14, TRIB1, MOB4, PDK1, CHST1, TRMT9B, FHIT, GREM2, CCL4L2, EGFLAM, LRRC1, NCOR2, CPNE8, CASK, ARHGEF28, FRMD3, CPXCR1, LHFPL6, TLR4, CCDC150, CHMP6, GNAQ, AP1G2, CDC50B, BEX3, FGF18, GIMAP6, PRNP, GALP, ATXN7L1, EYA2, CELF2, CDH20, GPIHBP1, SPIN2B, CWC27, TP53AIP1, TOM1L2, SEPTIN9, INTS10, LINGO1, SYN3, TEX14, LANCL1, NUAK2, NEUROG3, CTDSPL, CCDC83, STT3B, PDCD6IP, SURF4, RAPGEF1, CKM, SMPD3, ST8SIA3, POLR1A, TP53BP2, VAV3, ETS1, CADM2, CCDC185, KCNN1, PELI2, RPL38, TDRD15, ASXL1, PTPRS, DMRTB1, ATP6V0D2, DLEU7, PACRGL, TOX2, HRH1, IGF2BP3, RSPO3, NRBF2, GRIN2A, GMCL1, MAN2A1, RAPGEF5, CARTPT, ARHGAP24, LY6G5C, NEU4, KIAA1671, TOR1AIP2, WWOX, ZNF362, KCNH2, PJA1, MTRES1, DNAJC10, SCD5, SMIM20, ELN, LRRC52, TMEM247, KLF4, SLC24A3, WNT5A, UQCRHL, TNFSF18, SLC32A1, FZD6, SHROOM4, CDK6, RFTN1, GSX1, FAM135B, FZD1, ARHGAP32, ZC3H8, ZIC3, FAM120AOS, CD9, WDR11, NCKAP5, USP38, MPZL1, MAGEC2, XYLT2, DNAH1, KIAA0825, SLC10A2, SLC25A51, ARC, PCARE, RUNX3, C8B, FOXC1, SMYD2, NOS1, IGSF21, SHOX2, SLC22A16, TAC4, DRD2, KLF13, NOL4, OR5H15, TNNT2, WSCD2, SYPL1, NMU, RIPPLY2, ZNF564, MAFB, SAMD3, PRAG1, PCSK2, NR6A1, MGST2, PGM1, CES5A, EGR3, TFAP2B, TRPC5, KRT19, GPNMB, HEXB, NOG, FSHR, TBX6, ZNF860, DES, RAB33A, GTF3C1, TRMU, UBE2U, CDH1, ZNF367, ANKRD50, PSMB1, HOXA2, SEMA5B, TSKU, SHB, OLFM2, MEOX1, SLC1A5, WNT5B, DYRK1A, ZC3HAV1, PFKL, RAB35, ADAMTS14, PABPC1, PCGF5, FLNB, C4BPA, PHLDA1, KCNIP1, COL17A1, SLC16A7, ANXA13, SMNDC1, B3GLCT, SLC39A10, PRPF40A, CACNG1, PHC1, SLC39A11, GJA1, CXCL1, SH3GL2, TANK, QRFPR, SERTAD2, CYP7B1, ZNF385C, SND1, KIF6, PCDH7, COL13A1, NEURL3, SLC1A7, CNKSR3, WNT3A, PEPD, ITPKA, VWA2, SLC9A8, NAV1, SLC9A9, SPATA7, COLEC12, DOCK2, MAPKAP1, LMNA, RGS10, FRMD7, FAM240C, THY1, ABCG2, TNNI1, ATPAF1, C11orf58, DNAJC5B, SNRPN, TAF9B, SLAMF8, CDX4, INSYN2B, LETM1, CYP27C1, TNFRSF9, PXN, LINC02210-CRHR1, BCHE, RAB38, PLAAT3, CHST2, GALNT10, KRIT1, TLE1, ATAD2B, CCL26, CCR7, ACTRT1, SYNDIG1, ABR, SGK1, PRSS1, OSBPL1A, MMP21, ACTBL2, PGF, GBX2, SLC30A1, ISL2, LIFR, SERINC3, TNRC18, TRABD2B, FKBP6, IFT57, FBLN1, SDC1, CLMP, KLF6, MACROD2, ETV4, TM9SF4, FSCB, SH2B3, GRK6, GSG1, VCX2, WWP1, DHX15, DDX59, PIK3R1, PREX1, PLEKHG3, MLXIP, TM4SF4, LRATD1, SIPA1L3, CHRNB4, GRIK3, ATF7, LRP5, MCCC2, ECRG4, AIG1, STARD4, TSPYL5, NKAIN1, GSE1, CXCR4, CYP51A1, C1GALT1, FAM9C, TYW5, EDAR, HSPA8, CLDN24, MIXL1, CDH13, ABTB1, FBXW12, PMEPA1, ALCAM, PPP1R37, PBDC1, FMOD, MID1, CHST12, ATP4B, CTTN, SLC60A1, SPACA9, DRC7, PRCP, FBLN7, CACNA1E, SS18, SLC6A18, BPNT2, LRRC4, COL22A1, WDR27, HDAC8, MTMR11, DUSP5, ADAM7, SLC47A1, ERGIC1, APOA1, FAM222A, USP43, SOX9, ATF7IP2, BMAL1, MACROH2A2, CHRM4, SORL1, CA12, PPIF, FOXB1, RAB5IF, CLIC5, TBATA, PGCKA1, LIPC, GOLGA6A, CAPN3, LRRC55, IGDCC3, CHI3L1, ZC3H12C, KIRREL1, HOXA9, SGSM1, MYH13, CUEDC1, CNIH3, SPTAN1, CCKBR, AFF2, BUB3, IPCEF1, ABTB3, HABP2, NEBL, THAP12, CORO1A, MYL10, GZMB, TEX2, ACTR3B, GCOM1, NIPAL2, EDIL3, OPCML, USP13, CD34, ATP6AP2, XKR4, BMAL2, UBIAD1, CCIN, N4BP1, WNT8A, MYT1, PDIA5, TRABD2A, LTA4H, TTC39B, KCNJ5, NOX3, DOCK11, SLC41A2, MEIKIN, SOX14, HOXB9, MDGA1, MOBP, FBN1, STC1, TMEM132D, CFAP91, DLX4, APPL2, THBS1, HOXC6, MEF2D, CYP26A1, FGF1, STX8, TPBG, ART1, CD82, RHOBTB1, SMC6, MBD2, PLAAT5, TTLL9, PHYHIP, PRR5L, BMPER, LHFPL2, AXIN2, ALX4, ACAA2, BCAR1, TRERF1, BCKDK, DPP10, CDH4, DAPK1, TOGARAM2, UNC5C, ENTPD4, SOCS1, RBFOX1, ZBTB10, TAB2, GCNT4, PNPT1, ANG, ZNF280C, ANKRD7, CDC7, IFFO2, PXDC1, CCSER2, ERCC4, GINS3, SH2D1A, RTN1, DOP1B, HMCN2, RIC3, FAM171A1, DUSP26, PLA1A, SHOX, TAS1R2, ADCY9, LOC124906010, TSPAN15, DENND1A, SPATS2L, CIROP, SIPA1L2, NMNAT2, ASS1, CDKL3, WNT2, CCDC81, PARP1, SERPINA5, PACRG, TJP1, KIAA0232, CPN1, GDAP1L1, RENBP, BMP2, FRMD6, GP2, VIT, SPOCK2, SCHIP1, ISM1, NKX2-8, FAM181A, MAP6, CPE, PDLIM1, FAM169A, PARS2, TENM1, NAT2, TEX51, CNTN6, PODN, NRDE2, FOXP1, NMBR, S100A10, EML4, ATPSCKMT, KCNMA1, AFAP1L2, MRO, H1-0, CYP11A1, SACK1D, TMEM132B, MRPL33, RPS14, AXIN1, ABRAXAS2, KIAA1217, PALD1, VGLL1, NELFCD, ROR2, FMN1, NEU3, PIPOX, RNF217, GRPEL2, TMEM87B, KDR, LAMA1, CAPG, NTN1, ISYNA1, HOXB6, SCN5A, RAB3B, CLDN23, CD83, DEUP1, FAM76B, NAA35, RERE, EOGT, DICER1, MAP4K4, KRTAP5-7, SFMBT2, DMD, TIMP3, LGI1, MAP1LC3B2, SCARA5, NPPA, ANOS1, PLAC1, CSK, GLIPR1, RAPGEF4, RBBP8, CNOT2, DGKQ, RXFP2, COL11A1, IYD, PTH1R, EXTL3, LRFN2, DNAH14, SNAI1, KCNJ6, HOXA4, TBC1D2, NOL4L, ASIC2, TENT5A, SLC8A3, LIMCH1, CTTNBP2NL, HLF, BPIFB2, C3orf52, CNOT6L, HOXD9, CCDC182, SLCO4C1, EPHA4, TMEM233, UNC5D, LRRC14B, TCERG1L, BIRC3, TNR, ADAMTS9, DNAJC25-GNG10, MUC15, ABCC3, USP46, HAPLN1, SULF2, RSKR, C14orf132, CDIPT, SLC35F6, CARMIL1, NUAK1, FGF4, SEPTIN11, SNX9, HSPG2, CCDC141, CDH2, ECE1, EYA1
